Paper: PMC4201624
Source: Rummagene, which extracts columns of genes from supplementary tables. Genes are given as human symbols even where the study used another organism, and not in the table's order.

Column: v1.xml-Table_I-Locus
Genes (33): ADGRV1 CDC14A CLDN14 CLRN1 COL11A2 ESPN GJB2 GRXCR1 HGF ILDR1 LOXHD1 LRTOMT MARVELD2 MSRB3 MYO15A MYO3A MYO6 MYO7A OTOA OTOF PCDH15 PJVK PTPRQ SERPINB6 SLC26A5 STRC TECTA TPRN TRIOBP USH1C USH1G USH2A WHRN

Column: v1.xml-Table_I-Gene
Genes (41): ADGRV1 CDH23 CLDN14 CLRN1 COL11A2 ESPN ESRRB GIPC3 GJB2 GJB3 GRXCR1 HGF ILDR1 LHFPL5 LOXHD1 MARVELD2 MSRB3 MYO15A MYO3A MYO6 MYO7A OTOA OTOF PCDH15 PDZD7 PJVK PTPRQ SERPINB6 SLC26A4 SLC26A5 STRC TECTA TMC1 TMIE TMPRSS3 TPRN TRIOBP USH1C USH1G USH2A WHRN
